Paper: PMC6446570
Source: Rummagene, which extracts columns of genes from supplementary tables. Genes are given as human symbols even where the study used another organism, and not in the table's order.

Column: v1.xml-Table_7-Locus
Genes (11): HLA-A, HLA-C, HLA-DQA1, HLA-DRB1, HLA-DPB1, HLA-DPA1, HLA-DRB3, HLA-DQB1, HLA-DRB5, HLA-B, HLA-DRB4
